Source: Rummagene, which extracts columns of genes from supplementary tables. Genes are given as human symbols even where the study used another organism, and not in the table's order.

Genes (15): ABCA4, ATF6, CACNA1F, CHM, FZD4, IMPG2, KIF11, OCA2, PDE6C, POC1B, PROM1, REEP6, RPGR, TIMP3, USH2A
Column: ijms-25-09569.nxml-Table_1-Gene; ijms-25-09569.nxml-Table_2-Gene; ijms-25-09569.nxml-Table_7-Gene

Paper: PMC11395040
